Paper: PMC6593342
Gene lists read by software from the paper's tables and supplementary files (Rummagene). Names were converted to human gene symbols, whatever the organism studied; row order is not kept.

Column: fgene-10-00583.nxml--Unnamed_0; fgene-10-00583.nxml--Gene
Caption: 2019. Thus, our results allow the assignment of five more keratin genes to chr16q12-q13 (**Table 3**)  Summary data of the genes positionally associated with the genes mapped in this studyPositionally associated markersGene symbolKRT31KRT13KRT9KRT14KRT16RALYEIF2S2XPOTP1AHCYITCHPIGUGGT7
Genes (11): ALX3 COL1A1 CTNNB1 DAB2IP KRT15 KRTAP13-1 NCOA6 SOX9 TNFSF12 ZIC1 ZIC5

Column: fgene-10-00583.nxml--Unnamed_6
Genes (8): AP2B1 ASIP BMP7 DDX52 KCNJ16 MITF RB1 SOX2

Column: fgene-10-00583.nxml--Unnamed_2
Genes (11): AHCY EIF2S2 GGT7 ITCH KRT13 KRT14 KRT16 KRT31 KRT9 PIGU RALY
